Paper: PMC5016887 (part 2 of 2)
Gene lists read by software from the paper's tables and supplementary files (Rummagene). Names were converted to human gene symbols, whatever the organism studied; row order is not kept.

Column: 12859_2016_1233_MOESM4_ESM.xlsx-Remaining_MDS-ABAT
Genes (1258): TRIP6, CFAP20, MUS81, CD40, GPC1, BIN1, TYRO3, IL12RB1, ZHX1, RGS3, TEAD1, SPI1, MAPRE2, HNF1A, RYR1, UQCRB, TSC1, RRAS2, MAFB, KCNH1, KNL1, CDC7, ST14, RNF4, HSPD1, CPAP, PTK2B, PLOD3, PRX, ZNF101, CSF3R, CEP19, MAGEB4, COL8A1, FZD5, AKAP5, RPL14, GSTA1, SELP, NTRK2, ITGB4, ATP6V1E1, DRD1, HEXD, ARHGEF7, COMMD8, SCARA3, ZAP70, FYN, SGCA, F3, TSR2, ERBB4, PPP1R9B, ZW10, MYO5A, TLN1, PACSIN1, AFP, COPB1, KTN1, BCL2L1, GNPDA2, NAE1, IRF9, CACNA1C, INHBB, RARG, CLDN3, CA4, U2AF2, PNPLA2, RFX3, MORN3, ZSCAN1, GDNF, NSG2, BCL2, NRTN, PTBP1, TMEM45B, RGS12, TESK1, APEX1, CD72, CNOT8, TNNT1, CDCA3, PRIM2, OAZ3, SPP1, TRAF1, ATM, RMDN3, LYAR, PIK3R2, HHIP, EIF3I, SGTB, KLRK1, SPG21, GMFG, RUSC2, RNPS1, IL2RG, PIGR, CD6, NFATC4, CD247, CDKL3, RPN1, PHYHIP, UBE2N, FEZ1, NOTCH4, CCL21, MRPL11, PLN, EHMT2, ATXN2, PROC, ZBTB3, RAD51, FRZB, NECTIN1, RAD51D, JAM2, EGR2, TFAP2A, TUBB3, ATF2, IL1A, WDR83, SPRY2, ZNF273, ISG15, TCEANC, CDC23, WNT3A, ZBTB7B, HOXB9, PRKCB, CLTC, EPOR, P2RX4, SPG7, CHMP4B, GABARAPL1, ATF5, CALU, GGA1, ADAM15, CCNB1, RPS15, COX6A2, TOR1A, CCHCR1, DYRK1B, ASMTL, RBM39, PTCH2, EFNA1, CCL19, SH2D1B, TSNAX, KLF6, MAST1, ITM2C, CRX, EPM2AIP1, PCID2, RAD51C, CXCL16, GPSM2, MYH2, DUSP23, DSC2, ADIPOR1, PAM, YBX1, CETN3, CAMK2B, CHCHD3, CNR1, HOMEZ, SRSF11, SSR1, SOCS4, UTP14A, TNFRSF17, PDGFA, LONRF1, PPBP, PVR, PPP2R3A, MAP3K4, SNX1, ZNF267, TNFRSF14, SSC5D, SF3B4, GMNN, GNG2, GNB1, PSD, CNTROB, ABHD17A, BIRC5, SRGN, RAB35, STX1A, ASL, HCK, PLEC, ITGB1BP1, GRAMD2B, CBFA2T3, GCFC2, PICK1, MAPKAPK5, CHEK1, WWP2, SPATA24, HOXC4, TTF1, PTTG1, MESD, MAFF, SH3GL3, BCAP31, APOB, ARAF, CRYAB, DLGAP4, MYL6B, TNFRSF8, TBL1X, HGFAC, SEC22A, NRF1, ITGA3, NUPR1, EXOSC1, NFKBIB, SRP14, PARVA, RBBP4, SPA17, COG1, PPP6C, HSPA6, GABBR1, CHN1, HAUS6, JAK1, BAK1, NHERF2, ORC5, TSC22D3, RBFOX1, NFATC2, CADM1, PSMB2, DAB1, HSPB3, TRAPPC3, BEND7, ABCC1, MMP10, CCR4, HLA-DRA, GNG5, SNCAIP, SHH, HOXC9, RAB3IL1, MAP2K3, PTN, EPN1, IL13RA1, APOA2, CCL2, TPD52L2, NDC80, CAMK1D, BCL9, SETBP1, STXBP1, CKAP4, PRKD3, PDLIM3, CD44, UBR1, RASA1, GSTM4, MAP4K1, NEU1, FGF7, PAK5, EFHC2, TRIP13, FHIT, KRT15, SERPINA3, SFMBT1, GUCY1A1, FUT4, KPNA1, RALBP1, REL, ACKR2, PTBP2, SOX12, SP1, ZNF471, EXOSC7, DOCK1, STX6, PGD, FMR1, RIOK2, CATIP, TUBA1A, DRG1, DAXX, MAP1LC3A, STK38, PSMA1, MAP7, RCN3, SOD2, PDZK1, ZMYND19, F2, IGF2, RNF152, EYA3, STC2, MAGI2, GRIK5, TIMM8A, SP8, CHRNA1, RALGAPB, RAB3D, NR3C1, NFIC, PRKAB1, SPTB, RAB10, REN, GNG3, MRPL38, CTNNA1, SNRPD3, FST, BRD4, CISH, MBD2, ACTA1, HBS1L, FANCC, POR, HEYL, EXOSC2, LAMC3, N4BP2L2, HMGB1, SIRAL1, FANCM, GNA11, THG1L, DOCK9, CETN1, SNAP25, MED10, NRIP2, EIF2B3, NLRP1, ABCC5, MYOZ2, SLC22A2, CTSB, VPS37B, S100A1, STAP1, TEAD4, CCL17, KCNK1, CHGB, TAF1, TRPC1, PROS1, BAD, ARHGAP21, CHMP1B, PPP1R16A, BCL2L11, ITGAM, TIMM44, RNF135, GFRA1, DSG1, DDR1, CD200, PLAUR, ABI2, MAP2K6, PJA1, TFG, ZNF862, CAMK1, ZBTB25, COL1A2, UBE2E1, SCNN1B, CSF1R, CCNH, CBX5, ATF7IP, UGDH, MYBPC2, SLC24A1, ASH2L, RPS24, COL4A4, IGSF21, RCC1, CCR10, SPN, ITGB1BP2, DENR, ANKRD1, TF, AK6, HOXD4, SREBF2, CWC15, GLYCTK, RAPGEF1, ZSCAN16, INHBA, SGCD, SELE, C5AR1, NRCAM, CD4, SERPINA5, COX17, GNG7, MACF1, SYT17, PHF1, HNRNPH3, LIMS1, MX1, SGCG, DYNC1I1, AGXT, SF3A1, ABCC6, HGF, WWTR1, C1QB, EVPL, GLUD1, FZD1, CDH10, ATXN3, RNF32, TAF11, UBA52, PRKAA2, CDKN2C, SH3KBP1, IL5RA, AURKA, VPS37C, MLKL, NIF3L1, RBBP8, ZYX, TANK, CAP1, PLXNB3, C3, CD86, ECHS1, AGR3, RAB4A, CYTH1, NAPRT, RFXAP, CXCL8, TPM3, ZFYVE19, PRKAR2B, BLOC1S2, MYBL2, RBM4, ROBO1, LGALS3, PPP3R1, SLC33A2, ZBTB8A, GABRA3, DROSHA, MSX2, RBCK1, MNAT1, NTS, SIRPA, RFX6, TXN, TGM2, ZWILCH, VASP, CDH18, PPIB, FRAT1, BPGM, HPS6, BANP, TOX4, YAE1, UACA, SPEN, TENT5A, RAB3A, SEMA3B, NKX3-1, PTPN11, USP21, RNF43, TXLNB, LMO3, RBFOX2, KCNQ3, PLAAT5, PMP22, CRMP1, KATNAL1, CST3, KHDRBS1, ACCS, NT5C3A, DYNLT3, CYBA, RABEPK, ROBO2, GMPPA, SEMA7A, EMC2, CDCA5, CCNG2, GFI1B, EPB41L3, SNX22, KALRN, CEBPZ, BNIP3L, SERPING1, EIF4G1, AGER, EIF3G, RIMS2, TRIM59, BEGAIN, SH3BP4, HDAC5, LNX2, MDFI, HTRA1, DLAT, SOCS2, CD27, PTK2, CD58, MORF4L2, PRSS3, EGF, RPL31, EXOC2, CACNA1A, GNAI3, SPARC, MPHOSPH10, VIP, CCL20, HSPA8, PPP4C, GSTM1, LIG1, ZNF250, TAC1, TRAF3, SCMH1, DSC3, ADCYAP1, CNOT7, RAP1A, PARVG, PSAP, LHX9, GIT1, IL33R, FLOT2, KLHL40, RAD23A, SLC9A1, PSMD10, CCR1, LURAP1, DOCK8, ARSL, ANK1, BTRC, HLA-B, SEC23B, RPL37, CYP17A1, H1-5, USP8, ZNF148, GNA15, CYP3A5, SNRPA, RORB, MED9, ZNF446, PRKCE, DHX15, ZMYND10, MRPL20, MTMR9, ANKHD1, UBXN11, CDKN3, RAMP3, AZIN1, ACTA2, FCGR2B, PRDM1, DICER1, DTX1, NHERF1, IGFBP5, CCND3, KPNB1, NDUFAB1, NECAB2, TNFRSF13B, LAPTM5, SPOP, BID, TACC3, GADD45A, NMB, GTF2F2, MIS18A, PAM16, BABAM1, PRRG4, MASP2, ZNF24, NLK, SRSF1, ADA, SF3A2, C4A, HNRNPK, FCER1G, WT1, SULT2B1, FAM13C, TRIM2, RNF181, CAMK2D, AKAP11, CD36, RBM18, RPA1, TRA2A, SHC1, CDK17, HOXA11, DMPK, SOCS3, CD53, DGAT1, CPE, FN1, PDCD6IP, GGA2, TP53RK, MAP3K10, TIMELESS, KCNJ3, TXNDC5, PIK3CA, FAM168A, PYCARD, CXCR2, CASP3, GPR3, GRK5, SMYD1, FBF1, CDK11B, EIF3L, HUS1, PXN, SSBP3, PLCG1, KCNJ12, ITGB2, PLIN3, SIX1, PSMC5, DDX39B, CAMKK1, MCL1, STAT5A, CD82, IGFBP7, TUBB4A, TRA2B, TMEM39B, PSMA4, CD2AP, KHDRBS2, PIK3CG, FATE1, EML2, NOTCH3, DCN, ARRB1, TUBB2A, LRP6, TFIP11, PRKCQ, PTPRS, HNRNPC, RPP30, MID2, LEPROTL1, CLIP4, EHHADH, EIF3J, MAPK9, HEBP2, NOA1, NDN, CCND1, GRK2, FNBP1L, HMG20A, CENPU, CAV1, COASY, FGG, ABCD3, RABEP1, MITF, SSX2IP, SAT1, XAB2, TRIM63, HGD, BMP2, OSGEP, CDH2, SEC13, ERLIN1, PPP2R1B, SNRPB2, CCL22, DSCAML1, TYROBP, IFT20, RPP14, EBI3, TINF2, GSTK1, CD79A, SEC23A, PMCH, MMP9, AEN, CD33, LTBR, CTSS, CDKN2A, EPB42, ATF6, JUNB, NCAM1, SGSM1, ACTN2, CD151, ZNF212, FOXP2, SLC25A38, ATP5MF, TNFRSF25, MAFG, TP63, DNAL4, GYG1, NCOA1, GCC1, BTK, CCT4, SSTR2, PSMA7, KIF2A, CD1A, VAMP2, STK16, PRPF8, CNTNAP4, NPHS1, ZNF830, RPL13A, GOLGA1, KXD1, DTNA, NMNAT1, CINP, CD47, HLA-E, GHR, CD3D, HIF1A, ABCA1, GIP, RARA, BHLHE40, RIF1, CD14, MLLT3, STK17B, CBX3, VCAM1, CNOT1, GNAO1, MBIP, CDC42EP4, HPCAL4, THBS2, SLC4A4, DSN1, OVGP1, CYP2E1, CP, SERPINA4, TEAD3, IL10RA, KRT40, WDR6, TSSK3, BLOC1S6, CASP1, RFX1, TRDN, NINL, L3MBTL3, CDK1, GIMAP5, EXOC8, CFB, DYNLL1, S100B, MEGF10, RORC, HSPG2, DNAAF19, LRPAP1, ATG12, KIF2C, KAT7, BMP6, ALCAM, CLEC4G, DAZAP2, RPS6KA3, MAPK10, QKI, GORAB, AMOTL2, UXT, EDNRA, F13A1, GYS1, GLRX3, CEP57L1, BLOC1S1, RECQL5, RPL8, TSPYL4, TLR2, RNF126, TCF3, AQP1, ILK, PIP, ORM1, GHRL, WARS1, CDH5, BMF, EIF4A2, SOCS6, PRKD2, MYBPH, TMEM230, CCN1, TRAPPC6A, PDLIM1, NUP205, PLA2G4A, MYRIP, FGFR3, MRPL23, SEC24D, ARMC1, TPI1, SH3GL2, PDZD11, TRDMT1, NCOA3, ENKD1, CDC27, NCF2, HNRNPR, TAP2, PFDN1, MEOX1, PIH1D2, MRPL53, DBN1, ERBB3, UBE2D1, FBLN5, CREB3L4, ASNS, LCK, PYROXD2, ITGA1, AGFG1, TRIM29, MMP14, EZH2, NAGPA, RPA2, IFIT5, GPRASP1, RDX, TRIP12, RIBC2, SUPT5H, COL1A1, ZNF398, PFN2, OLFM2, NPFF, TEX11, PAX6, ADD1, EPHB3, PRKCG, ZNF417, MBP, CFTR, HCST, FASN, GRAP2, PIN1, NPAS2, MRGBP, EPRS1, AURKB, PLG, FNBP4, PNN, PRTFDC1, CBLC, SUCLG2, CENPO, SS18L1, EZR, IRF2, UBE2R2, TAB1, LPXN, LSMEM1, FLT1, CEACAM1, VPS52, IKZF1, NPY, SENP2, FCER2, CDC45, PARD6B, LSMEM2, TRAF5, CDC34, WFDC1, ARHGDIA, DAG1, SFN, COL4A5, CHMP5, EFNA3, RNF114, GNA14, TOMM20, JAK2, COPS5, NOD1, STK24, IL20RA, FLNA, GNB4, ZC2HC1A, LSM4, BGN, KCNJ16, KCNB1, YWHAE, FCAR, PDHA1, ZC4H2, ANK2, PTPN6, FAM161A, DENND10, MASP1, POLR2D, MCM6, MIF4GD, CASP2, CXCR1, SPAG8, C1QA, NUF2, PLK1, CDK2AP2, MTF2, DEPTOR, CBX8, HIP1, TFAP2C, TRIM54, TNFRSF18, SNU13, FANCD2, POM121, CD93, MEOX2, GRB7, ANXA4, CDK4, KCNQ2, MAL2, USHBP1, TGFB1I1, PTGIR, TOR1AIP2, PMPCB, KLC4, MBD3, ABCF3, PLCL2, STT3A, MORF4L1, CAV3, TK1, CPB2, FDX1, ARRDC3, CDH1, RPL23, OPRL1, NHLRC1, DDX54, SEZ6L2, POLA2, DNM2, DLK1, KRT13, FGFR4, TES, HSPB1, ESRRG, KPNA3, BCL2A1, GJA1, DCPS, RFX2, MTOR, BCL10, AP3S1, MED1, CBL, HAUS1, RBP1, CD3E, H3-5, STAM2, CA12, GRIK2, CRAMP1, DNMT3A, ALB, ARPC1B, MDK, CCDC136, CSRP3, ADAP1, EPHB2, SS18, CMTM5, GFI1, WIF1, FCER1A, MAPT, CASP10, PSENEN, SMC3, RBM17, TNS2, TNFRSF13C, MERTK, TOB1, DYRK1A, UIMC1, ASCC2, ACAN, AK5, COL4A1, CUBN, ZXDC, BCL3, LBP, NMU, TRIM8, KCNJ4, GNAS, EMILIN1, PAK4, HLA-DRB1, UBXN2B, PSMC1, BAG2, CTNNBL1, TRPC6, SPSB2, PPIH, PTCD3, ARIH2, CAMK2A, PRKN, HIPK2, GUCY1A2, CDH6, CRB3, ACY3, CLDN1, RFXANK, KIFC3, AIMP2, SH3GL1, MYEF2, RNH1, TRPC5, POP5, STK36, TIMP1, STX7, RICTOR, SULT1C2, RARB, FGFR2, LDLR, BMPR1B, MYL6, SYK, RNF213, EMG1, MPP3, TRPC3, DTX2, PPP1R1B, ADRM1, STK11, ARHGEF10L, CRK, BDNF, YAP1, MEST, PPARG, RPP25L, TPX2, HGS, EFEMP2, NEDD8, RTN3, RALA, CDK5RAP2, TMSB4X, ADAMTS12, RANBP9, SCG5, C9, AFF4, RAB7A, F10, APIP, SDHB, STAT5B, DSC1, ANXA7, CXCL13, TRAK2, TASOR2, AMOT, USP20, PPA1, LRAT, TEC, HLA-DMB, UBE2O, RALB, BCAT2, FBN1, PLXNB1, CAMP, IST1, ZNF598, PDHB, RAD21, IFNGR1, RAN, CAPNS1, RLIM, LXN, ASB8, GC, AR, BCL11A, MAK, VTN, ACTN1, ZFP2, IL3RA, NR2F2

Column: 12859_2016_1233_MOESM4_ESM.xlsx-TS-NMDS-A1BG
Genes (856): SMCP, SPDEF, CCL8, IL13RA2, SIGLEC11, SIGLEC6, NEUROD4, GUCA2A, COL23A1, PLA2G1B, HTR3A, MYO1D, NR1I3, APOF, DNAAF6, SFTPC, RAB39A, CCDC70, MYLK2, ERC2, VMAC, SNTG1, AVP, RASA4, BCL2L14, PLEKHG4, ARK2C, CACNG1, FAM131C, CABP5, MPPED1, RABL2A, CLSPN, RPS27L, DMRTC2, GSS, ELAVL2, SMC1B, SNCB, HSPB7, PRF1, SPMIP9, ODAD1, CASTOR1, MTTP, LIMA1, NT5C1A, PTPRK, ARHGEF25, CASKIN1, HYAL3, MAGEB1, NDUFAF1, HCN4, SPRR3, GRIN2C, ATP6AP1, ULBP3, ACTN3, CD302, KLHL41, EDA2R, SST, SMPDL3A, UGT1A4, E2F2, UBASH3A, EGFL8, DPF1, EMP3, UBN1, KLRC1, ANKRD7, MATN1, CYP1A2, ADRB3, INHBC, RNF183, GABRB2, PRMT8, RNF167, FSHR, TGFA, MUC4, PTPRG, DNAJC4, PRPF18, GRID2, PAGE5, TRIM36, SSX5, SHC3, LDLRAD1, PHF13, CD177, POU3F1, MYH8, GGACT, PDIA2, NAT10, RMND1, BFSP2, TEKT1, ZNF165, LACTB, NKX2-1, TAC3, CHST4, NANOS2, CFAP65, KCTD19, DPPA4, RASGRP4, PCDHA7, GIPR, CDK13, SPTSSA, RALYL, CARD9, DSP, FOLH1, SNAPC5, KCNN1, XCR1, FAM9C, REM2, ADAMTS4, CENPF, CYP2C8, SHBG, REG1B, PCED1B, SELENOT, COL26A1, CXCL11, GDPD2, GKN1, DUSP21, TENT5D, ZBED5, ABRA, KRT20, DEFA5, HBG1, IL4R, ABCC10, TBR1, TRIM26, APC2, TNFSF11, RFPL3, PTGDR, TBX4, FABP2, HHIPL2, SEC14L2, MAGEA1, KLK10, RAPGEF5, NTSR1, ROM1, PPP3R2, WASHC2C, LEP, HCN1, CENPE, TMEM128, DRC7, ANKRD55, ACY1, ZCCHC13, PURB, KRT9, GOLGA6L2, TRIM31, URM1, MEFV, MIA3, ZNF556, DYDC1, ART1, CYP2C9, JADE3, PCDHA4, MRPS15, MRPS22, VGLL1, DAZAP1, TNFSF9, NOP56, OLFM1, ZMAT4, ACR, TIGD4, GLRA2, CDK5R2, CHMP4A, EXPH5, PRR22, KLRC2, SCN4B, TFEB, TMEM126B, HUNK, POMZP3, CDH16, HOXB13, DECR2, ST18, MYCL, TRIM10, FCGR1A, ARFGAP1, MCF2, PCDHA5, UGT1A1, TKTL2, KIR3DL1, KCNK4, CST1, UNC5C, KIF18A, DCD, GP2, PCMTD2, SKA1, ZNF697, GSC, GYS2, BMP5, AHSG, TNP2, SPDYA, DHFR, SPSB3, RIPPLY2, CRYBB1, PATE1, GRAP, RPS16, TCEAL7, KCNJ9, IFIT2, GDE1, CST5, MYO15A, PCSK1, TROAP, CD244, KCNJ6, CPN1, SPANXC, TCF7, ZC3HAV1, E2F8, PKMYT1, MS4A12, OLFM3, GPT, PNOC, EIF4EBP3, SLC17A1, FADS6, SIGLEC5, PCIF1, GLP2R, NPL, GRIK4, GABRD, SOX1, FBLL1, FAAP24, REXO4, FCGR2C, GAD1, PTH, RFX4, MEGF11, DLGAP1, WNT7B, SNTG2, GCK, CD2, SRRM4, SPATA22, CRH, DNAJC15, ATP1B3, NTSR2, ZDHHC22, NUTM1, GATA5, FAM153A, FERD3L, CYP3A4, GTSE1, PGM5, NKX2-5, NCBP1, HMGB4, CTAG2, GJA3, SPANXD, STIL, TNFRSF9, MYT1L, NRIP1, MUC20, DMRT3, KRT80, MYO16, NOLC1, RDH12, ELMOD1, ASGR2, NHERF4, MYF5, BCAN, BSND, SHC4, NR5A1, CORT, IYD, ZC3H7B, NOB1, MCHR2, TBX22, CPNE7, KCNK9, RHOXF1, CEP72, ADGRG7, HPX, SLC4A1, NOS1, COX7A2L, CUZD1, ORM2, ITIH1, DNASE1L2, RBMY1A1, PTH2R, LIM2, ICAM5, PMAIP1, NEUROD1, C8A, STMN4, FBXO24, LAIR2, ST8SIA5, CALY, PRPS1, PAK3, AKAP4, TEKT4, TNNC2, GPA33, PAPPA2, LRP1B, HIP1R, IHO1, INSM2, TCL1B, MAGEB2, SPC24, SPANXN3, DNAI1, KRT1, CDON, PITPNM3, GRM3, PTRH1, SERPINE2, SLC7A9, COBL, PCDHA1, SSX3, CRP, UTP14C, ARHGDIG, GPSM3, ATAD2, TUBA3E, MYH13, ADAM11, SLC1A6, FOXP3, CD69, CRACR2B, ITPR3, FKBP6, NPPA, FABP5, CACNA1S, RTP5, FSD1, TEKT5, CD160, TSSK1B, PRR19, MOXD1, CYP1A1, PRAME, CHRND, GLIPR2, PLSCR2, BLOC1S3, IQCF2, MT1G, SIX6, EPHA5, LRRC4C, YARS2, HOXA13, ZPBP, ZBTB1, CACNA1G, ADAT3, GPRIN2, LCA5L, BICDL2, TMEM213, LHX2, NGB, CACNG2, TMEM31, EXO1, CDC25C, CXCL6, PTAFR, DENND2D, CCR8, MYO1C, ANLN, KLRC3, MLANA, ADORA2A, ZG16, IL16, KLK3, BHLHE41, GOLGA8A, ZNF695, CEP55, DNAJC10, M1AP, TIGD7, RIT2, HAVCR1, PLA2R1, SOX3, CHRNA4, TBC1D1, TRPV5, EIF2A, SLC9A3, CASP5, RAG1, RRP1, DCC, SIRPD, ANG, TMEM86B, DMC1, NLRP12, SALL2, RBM28, LHX4, TM4SF4, PRELID3A, SLC1A2, TWIST1, BHLHA15, CD209, SYNPR, ZNF835, WFDC9, FBXL16, CDCA4, NEURL3, ADAMTSL5, COL7A1, TNFSF8, TCP11, CCDC150, XRCC2, CTCFL, FERMT2, GCM1, NEO1, DNAJC5B, PRLR, CBX2, PTPRZ1, NR6A1, CYP2C18, MSI1, DCAF4, NTM, DKKL1, POU3F2, CYGB, GLI1, ARL4A, ICOS, FCRL2, CHRNG, THSD7B, MYO18A, ANO8, ASIC2, ARL11, STXBP2, STATH, CYP11B2, DBNDD2, LAD1, ADAM2, CDX2, ESRRB, GNG13, GAGE1, SEMG1, CT55, KLRD1, ELF5, KMT5A, AZU1, NR0B2, KLHL35, CSNK1A1L, APOBEC3F, SERPINA10, KCNB2, MMAB, PAGE1, CRYZ, FGF4, GRIN3A, GRM8, SYN2, KCNAB3, AKIRIN1, CD1E, VIL1, CD101, FCN2, LMX1A, ARHGAP5, NPPB, NAT8, PPP1R18, SERPINB4, PAX1, GAPDHS, SLC12A3, SOST, MT1H, IL22RA1, CRB2, KLRC4, CSN3, SPATS1, GSG1, ZNF714, TAF7L, NYAP2, MAB21L2, CGA, IL19, MYO3A, PNPLA3, NPR2, KRT72, CD84, APOA1, LTK, PRRT2, ZFP91, ZNF511, LIPC, TEKT3, CLCA1, NOS1AP, CDH7, MYBPC3, ABCC8, FOXR1, XK, HOXD13, RAD51AP1, RHAG, LMO1, AKAP3, PRKDC, ITPKB, CXCR5, SPAG4, TULP2, CST9L, IL36R, LUZP4, SPC25, TRPM2, PDE4A, EREG, CCDC85A, WWOX, CFAP100, RBM12B, FPR2, CSN1S1, SOAT1, TG, IRX4, TTC21B, XAGE3, HOXC13, PTPRH, CCER1, KLK2, LYRM2, TAFA4, PDHA2, MCTS1, FUT9, TFR2, THPO, KRT6A, POLR2M, ADH6, CELSR1, ABHD1, TLE6, RAPSN, MEMO1, TGM1, HECTD1, KLHL32, SMCO3, GARIN6, TMPRSS15, RBM12, SLC30A3, LVRN, SPMAP2, SELENOV, PKLR, CD80, ACTL6B, SMR3B, F11, SPATA3, SKA3, EFNA2, CEL, PCDHA8, CRYBA4, RGS8, ADCYAP1R1, KCNS2, RUNX3, SCN8A, MCM10, SLC22A12, TNP1, TSGA10IP, CYP2S1, DMRT1, MGAT5B, LY6D, BAALC, AMHR2, HRG, FGL1, ABCA2, ACTL7A, BRIP1, UPK2, SLC25A47, WFDC2, CFHR4, FGF9, ZNF311, ZNF394, ESPL1, GRHL3, EXTL1, MAGEA8, INSM1, NOS2, GARIN5B, AMH, NEUROD2, RNF103, NRIP3, COL11A2, PIP5K1A, ZFR, ZFYVE21, PDCL2, CEACAM8, BTLA, BCL11B, H2BC21, CCDC87, BCL2L10, LTB4R, ZBTB40, FRMPD1, ASPM, PI3, POU4F1, DZIP1, OPRM1, ZNF843, RPS18, OPCML, GABRA4, SEC14L4, AKR7A2, KRT79, UGT2B10, RBP2, DFFB, ABCG4, CDSN, TERT, NPR3, ERMN, MYO1A, CYP4A11, LGR4, IKZF3, EYA1, GTF2H2, TIGD5, ELMOD3, DDX11, GALR2, CHRNE, BPIFA1, MBL2, RPA4, POU2F2, SPZ1, MMP8, BCAS3, SURF6, COX6B2, SCN1B, GBP7, SCRG1, NELL1, TNF, SCEL, SIM2, RANGRF, PCDHA3, HAND1, IGFN1, TNR, KLK1, CYTH4, ZNF70, PCDHA9, ARMC9, NKX2-3, GATA1, CATSPERT, LRRC4, CEP85, CIB2, SLIT1, RGS20, PLPPR3, GABRR1, ZFP69B, KLF1, SYN3, SLAIN1, UPK3A, RPS13, CIP2A, RPP38, PPP2R2A, SNX32, IL10, F2RL2, BIRC7, NTHL1, GAREM2, JSRP1, B3GALNT1, TLR6, PYCR2, TPPP, CD70, FLT3, NSMF, TLR8, RIMBP2, ADGRB2, GRIA4, TRIM9, LDHAL6B, IGFALS, LAS1L, ART3, RHBG, NCOA7, GP9, HCRTR1, NDUFA5, CEND1, DYDC2, EDN3, H2AC20, UNC13A, LRRC59, CHP2, TLE4, UGT2B7, DEFA3, DOC2A, MAN1B1, NOD2, LY9, PSRC1, NINJ2, CCDC42, TMEM123, S100A16, GAST, TRMT1, KLK4, TBC1D19, GABRG2, TNIP3, TLE3, SLC6A1, ZBTB32, ZNF804A, CAMSAP1, ESX1, NOL4, CLCN1, HYLS1, MTMR8, SLC22A6, CXCL3, BARX1, TSKS, SELPLG, CYSRT1

Column: 12859_2016_1233_MOESM4_ESM.xlsx-Remaining_NMDS-A1CF
Genes (1920): WAC, MTMR11, ANKRD44, RALGPS2, ADSS2, NBPF3, NXF3, PBK, ALDH5A1, MYOCD, MYH7B, RASSF7, ELF3, DCLK2, AMIGO2, CHTF18, CXCL9, EPHB1, ZNF333, ABCD2, KIF24, LAMA5, KCNJ1, PCDHB14, RECQL4, ZNF559, BIK, NACC2, XIRP2, ACACB, PELO, GGN, ZNF597, SZT2, RGL2, VAV3, SERPINB2, SEC22C, UBA7, PIP4K2C, ZNF155, KLF8, SPOCK3, MMP1, SIT1, DSCC1, GAREM1, LY6H, BBS7, GPX2, ACP3, STX18, IL21R, IL5, CDH19, JMJD4, ZNF177, SCAMP5, LILRB2, SLX4, UBASH3B, CEP135, WDR20, SUSD1, SULT1A2, PCDHA11, SPRN, ST8SIA4, DNAJA4, PRL, AMPD1, ASB9, KCNA5, IRF6, GRIA3, KRT2, FRK, CASP14, ZNF391, ADRB1, PROM1, TRIO, ZNF550, BMP4, FBXO21, ZP2, BCDIN3D, LRRC61, PILRA, PLAC8, DAO, MAPK8IP1, NRG4, PLIN2, ZNF502, MKI67, CD1D, MYL4, EIF4G3, STARD13, PLEKHG2, ATXN10, SPEF1, ZMAT1, CARF, RSPH1, OIP5, GABRA1, INF2, FAM124A, OVOL1, TDO2, SLC6A3, TNNT3, CITED1, DOK5, ATP5F1E, SNRPA1, FUCA2, POP1, GAD2, ZNF124, TP53INP1, PABIR3, TTR, SENP8, THOC3, SVEP1, CCDC74B, PIK3R5, SAMD3, DYNLT1, EEF2KMT, HOXA1, RAB39B, PCDH12, SLC22A3, ADORA1, TMEM101, PI4K2A, IL1B, OTC, ZNF605, CCBE1, PIGC, CD5, AIG1, SPIN1, ZNF662, CTSK, ZNF829, PLEKHH2, TRPV1, RELL2, SIGLEC1, KIF1A, GPCPD1, MSANTD3, GPC5, MLXIPL, PPP2R3C, CXCL1, EGFL6, HOXB5, SMO, PHYHIPL, HRC, WNT7A, AGPAT1, ZNF711, CR1, HIPK4, ITGB7, JAKMIP2, LOXL1, TNFRSF11A, RAB11FIP4, NUP62CL, KCNQ4, IGSF9, CYTIP, SOX15, ZC2HC1C, PHF8, KRTAP8-1, ATG16L2, ARL4C, ITPR2, LAG3, HES4, SUCLG1, MAGI3, CPNE6, DAPP1, PPFIA3, RUNX1T1, PDC, NRP2, RBP5, ADIRF, ARSF, PHF7, SACK1D, TTC3, SIRT3, SPOCK2, SPRY4, TTC39B, GNA12, PIWIL4, VSNL1, DUSP26, THOC2, S100A2, DZANK1, PROSER2, ITGA2, SEMA3A, PLK4, RIBC1, AFF1, ZNG1B, SYNGAP1, CIZ1, RRM2B, GNAZ, CXCR6, DPYSL5, SHROOM2, ANKS1B, LAMB1, MYH3, TNNI2, SAA2, MTFR2, S100A13, HSPA2, SMC5, IRF5, UBD, CHGA, CALCR, NAP1L2, MZB1, APOBEC3G, INHA, ADIPOQ, MAGEF1, CDH23, CHMP4C, KNTC1, SRGAP1, GLG1, EPG5, HIF3A, FUT2, PCSK2, EPN3, FGF1, DNM3, PRTN3, GATM, ANKRD23, CCDC74A, PCDHA2, FGF2, EPO, TRIM42, DBF4B, LOX, CD300LF, NUP210, MAST3, UTRN, STXBP5, CTNNAL1, FCHO1, AGR2, TBX20, GSTO2, ARHGEF4, F9, HP, C4BPA, SPTA1, NTF3, PI4KA, PMM2, CNKSR1, BRAT1, INCA1, PRRG2, DAPK2, NEU3, ETV6, FGF12, VSX2, VNN2, KCNH7, CCNJL, CARD14, RBM3, ESM1, N4BP2, FCN1, TAT, SCARB2, COL14A1, FBXO11, TNFSF15, MYOC, ITGAL, GAP43, APBB1IP, HDC, ADAM10, ZBTB38, FFAR2, CLDN12, TLR9, DIO2, CCDC60, PPP1R3A, IL27RA, NRAP, S100P, GSR, CRABP1, CFHR3, ZFPL1, RHEBL1, PNMT, TTLL10, GZMK, MOB2, CMKLR2, PRPH, BTN2A2, MRI1, MPPED2, SPDL1, DOCK2, L1CAM, TRIM46, KHK, GRIN2A, TNFRSF4, LAT, HCFC1R1, PHKG1, PITX1, ZNF223, HK3, SPAST, NFKBID, GRIP1, RNF128, PARD6G, LGALS2, IL18RAP, ST3GAL1, ZBP1, BHMT, DESI1, GIPC2, TSLP, LHX8, HDAC11, RAD54B, CROCC, TNS4, NACAD, ATP1A3, TMEM41A, AMMECR1, RAB27B, APLP1, ARHGEF16, JMJD7, HIC2, EYA4, RELN, CCR7, MEGF6, HP1BP3, RASSF9, LRRN4, PRDM5, AIRE, MYOT, MLLT10, GHSR, ARC, FAM131B, XRCC3, ACYP2, ITPKA, IRAG2, MICALL2, CLEC11A, ZCCHC14, SLC30A2, TMEM37, HDHD3, ZCCHC12, CNGA1, HESX1, AKAP14, LLPH, KRT19, THSD7A, TANGO6, SPINT2, DEF6, CTDSP2, SCTR, COBLL1, CYP11A1, ZBTB43, NAV3, GDF15, ABCG5, KRT4, ARHGAP9, P2RY2, KLHL3, RASSF2, CCL13, NDUFV3, MYL7, SERPIND1, SCGB2A2, KCNA2, KCNJ15, SRGAP3, AHRR, TTC23L, TRAT1, AAAS, P2RY6, USP6, GPR37, SLC7A1, KIF17, RPH3A, HIC1, UBR4, F2R, MAL, PALM2AKAP2, LFNG, SCAMP1, HSF4, ZNF23, ADCY10, CYP4F12, CNTN1, H2AC25, CASR, NLGN1, BBOX1, NUSAP1, ZG16B, CXADR, C5AR2, AKAP17A, KIF26A, PTGS2, SOX17, UQCRQ, CLCN2, AP5Z1, FANCG, CHPF, SLC2A2, PTK6, RNASE2, RRM2, ZBED2, CALCA, ALAS2, DLGAP2, TNXB, ADD2, MPO, HOMER1, FRMD4A, ZNF69, ABCB4, RND2, RETN, DHRS2, IVL, ANKRD22, MTBP, PPM1E, SIX4, BRDT, SH2B2, HEATR1, IQUB, TCAF1, HABP2, ARHGAP44, EIF6, ANKRD24, MOCOS, LIN7C, STAT4, PLEKHA6, FABP1, DEFA6, ZNF624, CPNE4, CEP152, BEX1, GALNT7, IL10RB, PADI4, IL2RA, HELB, TNNT2, WNT5B, LAMA4, CBX6, FADS1, OCLN, KIF15, HLA-G, TLR1, ACKR1, OSM, PDE1B, CFAP263, HR, KCNF1, LYL1, TACR3, DHRSX, ZNF334, MICAL1, ZBED8L, CRYGS, C6, SGK2, RNLS, RAB17, TFF3, TNNI1, ADRA1A, SEC16B, GRIK3, COL25A1, NPM2, ETV7, ACAT1, PAPPA, RNF208, CCNA1, TAFA1, FOXF2, BCAT1, PLAG1, PCDHA10, HNF4A, LRP8, CXCL2, ATP2A1, PEG10, CA14, CCDC172, ZNF784, MEPE, ADRA2C, AP1M2, CATSPERD, MKKS, PRSS8, LRRC8D, RAB25, DCDC2, MEAK7, IER3, RABGAP1, NEK2, MTERF4, RHPN1, ANPEP, CHST1, ATP4B, FGD4, RASAL3, GCSAM, SULT1A1, TNFRSF19, METTL18, GZMA, RAB41, MAP6, PFKFB4, DMRTA1, DDC, MGAT1, RIMS1, ADRA1B, DPEP1, ZNF418, TTLL7, ZFYVE1, CDC20, CC2D1B, CA1, ZNF436, FLACC1, FGFR1, LAGE3, ARPP21, IGF1, APBA2, ANKRD53, ZNF671, P2RX7, EHBP1, GSTM5, CDK5R1, F2RL3, NGF, PTPN5, MCM7, ANKRD2, GP1BA, AKAP12, CFHR1, ADAMTSL2, MMP25, MOCS1, BEX5, NUFIP1, EMX2, LRRC25, DUSP19, TMEM102, DOK6, GH2, P2RX6, CYP2J2, METTL27, SUPT7L, RAP1GAP, DMRTB1, DEUP1, SH2D5, NEURL1, NFE2L3, ZSCAN4, SORD, CHEK2, BMP7, ZNF460, E2F3, ADAMTS10, NTRK1, ARL14, NREP, ADAM22, ACVR1C, SULT1E1, CMTM3, CTRL, CDKN2AIP, ALOX12, RUFY2, CCDC110, CPA4, NECTIN4, SLC25A36, CCDC68, MT3, TM4SF19, UBE2T, TMSB4Y, PLCB2, FAP, CLRN3, FGF10, ATP6V1B1, ASB16, SPINK2, CORO2B, RAB3C, NPFFR2, FA2H, SLC6A12, INSC, GRAMD1C, ZNF286A, THAP10, CENPP, PAK6, ARHGAP24, GAB3, RHOQ, CAMSAP3, KRT23, CD22, LRCH3, NKG7, DCLRE1B, ANKEF1, CST7, TRIML1, RAD52, PAX2, TRPV4, PAX8, PGR, BATF3, RADIL, IDUA, ZFP36L2, BTBD6, ELL3, EPB41L4B, CAPN11, ATP7A, ZNF750, DEK, BCL2L15, OGFR, CDYL2, NLGN4X, TBXA2R, CDH4, CEP78, KRT5, KRABD3, MGLL, AMPH, GALNT15, AKR1B10, GDA, KIAA0408, TRPS1, MEX3B, PCDHA6, FBXO2, GPAT4, RUBCNL, ZNF341, PBLD, DMWD, MAPK11, RTN4RL1, CIITA, SLC51A, SLC23A1, DYNLT5, EEF1A2, SLC4A8, BMP2K, TPM4, IL6, CD200R1, NOTCH2, TRO, FANCF, INO80C, CDC25A, IL23A, SCARF2, ADH4, CTNND2, OPRK1, SLC43A3, RABL2B, CHRM1, SSPN, HOXB6, ZFPM1, UBE2V1, TNFRSF10C, WNT5A, PCLAF, DUSP2, GNGT2, CEBPD, RGS16, TSGA10, KLKB1, TACR1, CCNB2, HSH2D, CD40LG, CAMK4, TOX, PAH, NCR3, SELENOP, SKAP1, GLP1R, TXNL1, LTB, GNG10, CRYL1, RBMXL2, MNS1, HOXD1, CHRDL2, PNKD, SATB2, CLDN7, P4HA3, CEP250, RYR2, CD7, CTHRC1, ZNF622, SMG7, MELTF, LGMN, GRM7, F7, SDC1, MDP1, AK4, SEC23IP, GHRHR, GSTCD, CIART, KLHL38, MFAP5, MGA, SH3BP1, ERP27, ERCC6, KCNK3, KRT14, C1QTNF6, BOLA1, RIMS3, TCAP, SLC48A1, GCLC, CD8A, PRDM2, SCNN1D, ID1, MYH1, SLC35D4, RSPH9, PDLIM2, HPD, ZNF596, TMEM139, ARSI, MAP3K19, ARID3A, TAL2, SYT16, IL34, EOMES, SHE, DNAJC6, GZMB, GATA6, ZSCAN23, CDKN2B, DLC1, ASIC1, IGF2BP3, ACTC1, NECAP1, POLE, SYP, BACH2, SERPINF2, WWC1, IRF2BP2, MCHR1, SLFN12, OLFM4, RBM24, PRKCZ, TNFRSF10D, CFAP53, CASQ2, CD300C, ZNF33B, PGF, EFHC1, CRLF1, AGPAT4, AARS2, PIKFYVE, MBOAT7, NMUR1, SIGLEC7, LAPTM4A, SHOX2, PSMG3, VIPR2, RXRG, PMP2, RND1, TRIM62, BCL6B, ZNF774, SLC22A4, STK31, PTPRN2, TNFSF18, AP3B2, TIMMDC1, ADCY4, TMEM74, CSF3, ATP6V1G2, TMEM231, CTSG, CORO2A, SOCS1, GLYAT, GGT1, TGFB2, FGF19, LGALS4, TSACC, CXCL5, RBL1, GALNT13, CCR6, ZNF160, PPP1R9A, NALCN, GPX1, PPIL3, HTR1E, KIF26B, PIGM, GPD1, VGLL2, ULBP2, PCYT1B, DZIP1L, MTFR1L, SIX2, ARVCF, ZNF610, STAR, WFIKKN1, FOLR1, PARG, RUFY4, DHX34, TRAF3IP3, BLK, HOXA3, MUC1, AK8, CLCA2, ZNF423, BATF, ESRP1, FXYD3, CLDN5, FAM117B, ZMYM2, DLX2, SFI1, FCGR3A, MSC, P2RY12, COL9A2, EFS, CEP170, ZNF57, PGS1, GLS2, MINDY3, HLA-DRB4, AURKAIP1, CLNK, CENPA, ZNF707, TSTD2, ABLIM2, LRRC2, TFCP2L1, EXD1, CD1B, SEMA4A, TMEM174, MCF2L2, PRMT2, LRRC18, OPRD1, MSLN, ADTRP, LAX1, PARP10, ATXN3L, EPS8L1, CD83, CCDC170, GFRA2, MTUS1, MMP11, CYP2W1, CACNB2, BMX, ITM2A, MYH7, RIMKLB, TNFRSF10A, RPUSD1, ZNF599, FNDC5, SLC17A9, BORA, MTCL2, MIEF2, ZNF169, SLC9A2, CARNS1, OXA1L, GON4L, PRR5L, R3HCC1L, AQP11, ACE2, ADRA1D, TXK, ASB10, SLC25A33, CENPL, STEAP3, WNT11, HOXC11, LIPT1, MOB3B, CCDC184, THBS3, RPL7L1, GPR22, ADAT2, SERP2, PKP3, PXMP2, SAXO4, BICRA, ITGA2B, HSPA12A, ADAMTS2, ASPA, CCDC116, PLCB1, F2RL1, KRT7, KRT6B, NAA50, GJB2, ELF4, GCNT3, PMEL, AFF2, USP9Y, GYG2, SWSAP1, DOCK10, ZNF675, SRSF2, STAMBPL1, MRPL37, ASF1B, FOXP4, AXIN2, APCS, SDR16C5, SNX3, CLEC4A, ZNF607, COMP, ANAPC1, KLHL9, AQP5, APLN, DLG2, CCSER1, AIDA, HAMP, CNR2, IL24, UCP3, FANCB, SOX6, HPGDS, ITGA4, ALDH3A1, CCL28, SEMA4F, ACSS1, COL4A6, PGBD1, QTGAL, FOSB, SALL1, PIK3C2B, ZNF566, MSTO1, TH, TYMS, AURKC, ENTREP1, CNTN2, ZNF396, KCNA3, BOLL, EGR4, TNFAIP6, PPP1R16B, TMEM165, PGAP6, RGS18, TPSB2, TNNC1, B3GAT1, EVA1A, INPP5B, SIX5, RNF113B, ARID3B, TNFSF14, RNF133, KMT2E, HYKK, AZIN2, CNTNAP2, INKA1, DBP, ZNF114, ZBTB49, NEB, BARD1, CRABP2, NGFR, PLXNA3, SLC6A9, RASL11B, ZNF557, OGDHL, DYNC2I1, MAP3K21, KIF5A, GPR39, PWP2, BLCAP, RSPH14, FAIM, NEU4, THEM4, NOMO3, PCDHA12, HOXD3, EPM2A, WNT4, EPHA10, TWF2, NUDT2, ZNF431, FAIM2, PRKACG, PHF20L1, RASGEF1A, GAL, EVC2, TMC6, CELF3, PLEKHM1, SIGLEC10, TTLL5, BARHL2, KCNAB2, MYT1, ADAMTS9, CSTA, SLC8A1, RMDN2, ARMC8, PYGO2, TKT, ITK, PEX13, ZRSR2, ZNF20, RPL35A, CLCF1, S100A12, ZNF594, FOXS1, FAM131A, CACNB4, RHOG, PDK4, KLHL1, DBF4, PLLP, ASCL1, RGMA, SCGN, PSMF1, TMEM132A, BDKRB2, REPS2, DSG3, TLR3, DLGAP3, MIEN1, DUSP8, PAEP, SLAMF1, LAMA3, NR4A3, SCARB1, GRIK1, NRG1, KBTBD4, PLA2G5, HEMGN, TINAG, KIF21B, CLCN5, ETV1, PLEKHN1, KRT222, VSTM2L, CIDEA, ZSCAN22, LEF1, IRF4, ZNF775, ACSM5, ZNF85, CFP, IL20RB, MYOM3, TMEM106A, CAVIN1, LHCGR, TRIM13, DUSP9, CHDH, HOXC10, CKM, SEC61B, KLRG1, BRD9, CCR2, KRT86, SLC6A13, C1QTNF2, PTGER3, NLGN3, PIK3C2A, RBFA, MECOM, THADA, KIT, ABCA5, AACS, LRFN1, DGUOK, AVPR1A, PF4, KDM2B, FRMPD4, ATG10, GTPBP3, FBXL19, LIPG, TUBB2B, CYP2C19, GGCX, OLIG2, FCGR3B, TYRP1, TBX21, GDF5, KCNQ1, L3MBTL1, OPA3, GCSH, HAAO, CCDC102B, MYOZ3, HLA-DOB, WDR89, PLXNC1, SLC35B4, PEX7, ITGAX, AVPI1, DLGAP5, POU2AF1, MKRN3, GSG1L, CA9, APOL1, MMS22L, DRP2, AQP9, DPYSL4, CCM2L, KLF12, L1TD1, BBS9, TSNAXIP1, NID2, IL12A, MS4A1, CDH3, MRPS27, TONSL, TMC5, SLC1A3, FGA, PTPRO, CPXM2, CDH8, SYNJ2, LINGO1, TFEC, IARS1, RTF2, ZNF619, PDZD4, CCDC185, ADCY5, DDIT4L, DCX, CTF1, TMEM74B, FBP2, RPRM, PLCB4, PARD6A, SPTBN2, SOX5, ERICH2, MSH4, OTUB2, ZNF384, GTF3C2, HOPX, DLL4, OASL, TBC1D10C, ARNT2, CCNA2, WTIP, SRRT, RET, GRIP2, SEMA4G, RAPGEF3, CDH24, ORAI2, ADORA2B, YTHDF1, MPL, FBN2, CEP68, KLK5, UBE2S, FASLG, ANKRD13B, ZNF572, PTPRD, NOXA1, CD19, BTBD3, RMI1, MFNG, SPSB1, GJB5, RNF7, ZBTB37, TDG, SYNPO, MAST4, UPK1B, TFAP2B, MCF2L, DACH2, KCNJ5, F13B, RUNX2, TTC8, RNF182, CDO1, EME1, PCDH17, DRD2, TBC1D2B, VAT1L, MPZ, KLHL6, BIN2, POLE2, CDC42EP5, SERPINI2, MTMR7, GPR143, PSMB9, BFSP1, POFUT4, NCKAP5, CAPN10, PTHLH, CABP1, FAM110C, DNER, SNAPC4, FAHD1, SNRPE, MEF2B, DOT1L, KIRREL1, METTL21C, HSPBAP1, LHX6, CEACAM5, EHF, SHCBP1, MMP7, SLC25A48, RGS11, MSX1, RGCC, ZNF519, SNX20, PNMA2, GFOD2, CARD11, TMEM51, LCA5, EHD4, ASCL3, ZIC4, INPP5J, CLEC4F, EMC9, RHOH, NLN, TMCC2, ZNF227, MED12L, HNRNPUL1, PRG2, COL5A3, OTX2, MID1IP1, NFIL3, SLC4A3, PSPH, DENND1B, SLA2, MRPS23, ADAM33, APOM, DEFB1, TFPI2, ELAVL3, LSM12, CBS, SLC22A5, IL17B, CEMIP, LRRFIP1, DNALI1, JPH1, CPLX1, SLC4A2, NLRP3, L3MBTL4, PHIP, SCNN1G, ABCB11, SLC25A31, ZNF473, SLC27A6, FXYD7, CD79B, CACNA1D, NAGS, TRIP11, PSMD5, IMP3, ZNF772, DYRK3, SULT2A1, PKIG, TENM3, ITPRIPL1, SLC25A18, SMIM2, ANXA13, CEBPA, DISP1, TACO1, RBP4, STK33, RIPK3, PRAP1, OBSCN, TLR7, DTL, ZNF107, CHRD, GNMT, LPAR2, FAM184A, SLC12A4, DYNC1LI1, ZSCAN21, SEL1L3, DLL1, NMBR, MYF6, DEGS1, WNK2, ST6GALNAC1, STAC2, SHMT1, CDCA8, LRRC8E, PRDM10, CPM, NEK11, ODAD3, MS4A2, PDE6G, FOXA2, CGN, APOA5, SH3BGRL3, APOC1, PHACTR3, TUB, EMC8, TTC21A, DNASE1, IL7R, USP18, RAB33A, SSU72, ERI3, APOH, FAM204A, TSPAN1, TRIM7, VKORC1, MOGS, FZD8, KRT8, NAIF1, SCAPER, CALML3, HMMR, F5, SCN4A, FOXC2, MPP2, LMO7, CLDN15, RGS4, AOC1, PPFIA4, ABTB2, SORL1, WDR27, BATF2, CABLES2, RXYLT1, TAL1, SCGB1A1, ZNF433, RAD54L, SYNM, SYCE1, LILRB1, PCSK9, UTY, CDPF1, DHX32, ZNF524, RAB37, KIF11, WIPF3, CD3G, SEMA5B, ZNF555, SLC19A3, THAP2, ELAVL4, FOXA3, KCNG4, PALLD, NUP93, ACTR3B, ZNF404, PAX9, RBM11, PFKFB2, CBLL1, TRIM72, DPH3, DLX3, NRG2, PCDH8, FOSL1, ABCB1, AGXT2, PYCR3, RGS7, SLC38A1, KIAA1328, PLPPR4, MS4A3, SRP9, NPY4R, RAB3B, IDO1, OSBPL3, TMEM259, P2RY1, CCK, OPTC, SLC22A11, SLC25A51, CABLES1, SYNDIG1, ZKSCAN7, RHBDL2, ADAM12, CNKSR2, GLIS3, HOOK1, CAMK1G, STMN2, LSM14B, ORC6, LDB3, ASIC4, PDZK1IP1, MSH5, IKZF2, ATOH8, ZFAND4, LONRF3, METTL15, SPICE1, NOMO2, DOK3, SLC16A9, NR1H4, TOP2A, CDRT4, BEND2, CCDC181, FTCD, CORO6, OSR2, TSSK2, CTSW, RAMAC, MYO1F, RHPN2, SOX10, POU5F1, HTR2A, SOX2, DGKH, GMPR2, ATP6AP2, ARHGEF15, NCF1, KIAA1549L, CAV2, PLXND1, CD226, ZNF383, LAMP3, CLDN2, THAP8, CBLB, NEK8, EXD3, LY6E, SNAP91, HMGN4, HOXD8, DKK2, CRTAM, CXCL10, NKRF, ACAP1, MBNL3, DRICH1, FGB, CCDC158, PCSK6, TPD52L3, TPSAB1, PROZ, ADCK1, PLPP2, RALGAPA2, TREM2, RASGRP2, PLP1, UBL4B, TIAM1, TSPOAP1, ADCY7, CCDC148, HS1BP3, OXT, BST1, HSF2BP, SLC52A2, PSTPIP1, DUSP4, ONECUT1, GCM2, LRCH1, MYBPHL, PHF19, ADRA2A, TFF1, FGF18, TSSK4, HJURP, RAB38, ABO, FANCI, UFM1, CEP290, KLHL13, ATOSB, LGR5, CEACAM6, B3GALT2, CAGE1, SIM1, MYL11, SLC6A2, IFNG, NRXN2, CREB5, SYTL5, FAAP100, NEFH, APLF, PGBD3, ANAPC13, LY75, TMTC3, MTCP1, ZNF439, CCNO, CCL11, SOBP, LRP2, TIGIT, KSR1, IL7, HLA-DMA, ZSWIM7, KRT18, ANKS3, CYP4F2, SMPD3, ZBTB21, ASCL4, LDHD, PTPN13, AKAP6, MYBPC1, SLAMF6, SNX21, ARSJ, ZNF74, TSHR, DMP1, NKIRAS2, CST6, BLTP2, TRIM17, PTPN14, FCHSD1, GALNT5, SLC22A1, HHATL, DIAPH3, PLCD4, RENBP, ENO3, CCDC24, ICA1L, CACNB3, ELMOD2, IFT140, CETP, TACR2, MSTN, HDX, GRB14, SEZ6, NADK, CA8, NMRK2, CENPK, FBXL2, CD38, CCDC88B, LRR1, CPXM1, PPP4R4, ZNF440, KCNK5, HBG2, FLT4, SLN, CLTRN, LOXL4, ABCC2, MEP1A, VEGFC, CCDC17, PAGE3, SV2A, SLC38A3, SRY, BICD1, AHSP, CALB2, TUT7, IL2RB, ZNF484, GDPD5, MYO5B, CCDC141, TBC1D7, KLK15, GRHL2, LTBP2, EDRF1, HOMER2, RAD18, CRACR2A, ACMSD, POMK, RUNDC3B, RMND5A, SERPINC1, PHTF1, FAM81B, ALMS1, ARHGAP19, SHANK1, PBX4, HTR2C, HNF4G, ATP12A, MXD3, PTPN7, DOCK5, TENT5B, TAGLN, INA, KRT17, RAC3, KCNA4, EID1, CDK3, CDKAL1, SOX8, GNG4, FGFBP1, ARFGAP3, TRIM55, NBAS, ITIH4, IGFBP1, MYOZ1, TRPV6, MAP1LC3C, NDUFS7, TRIM41, ZNF415, PPCDC, BTC, SLC5A11, CYP4F11, GLTP, CHRNA7, COLQ, BSPRY, CMA1, TCL1A, LIPE, ZNF92, ITGB6, CDCP1, GAS1, AMBP, HAUS8, LCN2, EFNB3, TET2
